Paper: PMC8352068
Source: Rummagene, which extracts columns of genes from supplementary tables. Genes are given as human symbols even where the study used another organism, and not in the table's order.

Column: v1.xml-Table_2-Gene
Genes (23): SMAD4, MED12, HNF1A, STK11, NTRK3, SF3B1, GNAS, CARD11, ETV6, ATM, PIK3CA, TSC2, TET2, ERBB3, ERBB2, TP53, NTRK1, ATRX, KRAS, MAP2K2, CDKN2A, CHEK2, CREBBP
